Paper: PMC9747577
Gene lists read by software from the paper's tables and supplementary files (Rummagene). Names were converted to human gene symbols, whatever the organism studied; row order is not kept.

Column: main.nxml--Gene
Caption: 12.19%. Additionally, loci with a detection failure rate greater than 30% are listed in **Table 4**  Top missed variants in HRR tissue sample testBRCA2CHEK1ATMPALB2BRCA1
Genes (5): ATM, BRCA1, BRCA2, CHEK1, PALB2

Column: mmc1.docx-0-Gene
Caption: Multimedia component 1
Genes (12): ATM, BRCA1, BRCA2, BRIP1, CDK12, CHEK1, CHEK2, FANCL, PALB2, PPP2R2A, RAD51B, RAD54L

Column: mmc1.docx-1-Gene
Caption: Multimedia component 1
Genes (12): ATM, BARD1, BRCA1, BRCA2, BRIP1, CDK12, CHEK1, CHEK2, FANCL, PPP2R2A, RAD51B, RAD54L
